Paper: PMC13772541
Source: Rummagene, which extracts columns of genes from supplementary tables. Genes are given as human symbols even where the study used another organism, and not in the table's order.

Column: v1.xml-Table_1-Gene
Genes (5): CD22 CD79A GAPDH TCL1A VPREB3
